Paper: PMC12883895
Source: Rummagene, which extracts columns of genes from supplementary tables. Genes are given as human symbols even where the study used another organism, and not in the table's order.

Column: FEB2-600-324-s004.xlsx-Sheet1-Gene_Names
Genes (1850): ABCA13, ABCA7, ABCB6, ABCC1, ABCC3, ABCC4, ABCC6, ABCC8, ABHD1, ABHD4, ABI3BP, ABR, ABRA, ACAA1, ACACB, ACAD11, ACE2, ACER3, ACO2, ACOT7, ACOX1, ACP7, ACSF3, ACSL6, ACSM5, ACSS3, ACTL6B, ACTMAP, ACTN1, ACY1, ADAM7, ADAM9, ADAMTS10, ADAMTS14, ADAMTS16, ADAMTSL1, ADAR, ADCY4, ADCY5, ADGRB2, ADGRD2, ADGRG1, ADGRL3, ADGRV1, ADPGK, ADRA1B, AEN, AFG1L, AFTPH, AGBL2, AGGF1, AGT, AHRR, AK2, AKNAD1, AKR7A2, AKTIP, ALAD, ALDH3B1, ALDH7A1, ALG5, ALMS1, ALX3, AMDHD2, AMN, ANGEL1, ANK3, ANKDD1B, ANKFN1, ANKIB1, ANKMY1, ANKRD11, ANKRD13B, ANKRD26, ANKZF1, ANLN, APLP1, APOBEC3B, APOBEC3C, APOBEC3D, APOBEC3F, APOC3, APOL2, APP, AREL1, ARF6, ARFGAP1, ARHGAP1, ARHGAP21, ARHGAP22, ARHGAP23, ARHGAP26, ARHGAP27, ARHGAP42, ARHGAP44, ARHGDIB, ARHGEF10L, ARHGEF15, ARHGEF18, ARHGEF3, ARHGEF38, ARHGEF40, ARID1B, ARID3A, ARID5B, ARK2C, ARL16, ARL6, ARL9, ARPC3, ARRB1, ARSB, ARSF, ARSJ, ARSL, ART5, ASB13, ASB2, ASCC2, ASH1L, ASPSCR1, ASRGL1, ASXL1, ATAD3A, ATF6, ATF6B, ATF7IP, ATG12, ATG13, ATG4D, ATIC, ATOSA, ATP13A2, ATP1A1, ATP2B3, ATP2C1, ATP6V0D1, ATP7A, ATXN2, AUTS2, AZGP1, B4GALNT1, B4GALT7, BABAM2, BACE1, BAG6, BAIAP2L2, BANK1, BATF2, BBX, BCAS1, BCAS3, BCL10, BCL11A, BCL2, BCL2L11, BCL9L, BCS1L, BEND4, BET1, BGN, BHMT2, BLOC1S1, BLOC1S6, BMF, BMP4, BRAT1, BRD2, BRD7, BRICD5, BTBD19, BTG1, BTN2A2, C16orf95, C17orf75, C19orf53, C19orf81, C19orf85, C1QL1, C1QTNF1, C1QTNF4, C1QTNF5, C1RL, C2, C20orf203, C22orf31, C2CD3, C2orf42, C2orf76, C3, C3orf18, C4B, C4orf50, C5, C5orf34, CABYR, CACNA1A, CACNA1E, CACNA1S, CACNB3, CADPS, CAGE1, CAMKK2, CAMKMT, CAMTA1, CAPN12, CAPN3, CAPRIN2, CARD8, CARM1, CARS1, CASK, CAST, CATSPERB, CBARP, CBFA2T3, CBY2, CC2D2A, CCAR2, CCDC110, CCDC138, CCDC159, CCDC166, CCDC182, CCDC43, CCDC57, CCDC59, CCDC7, CCHCR1, CCL13, CCL16, CCNC, CCNE2, CCNI, CCNT2, CCR9, CCSER1, CCT7, CD163, CD300A, CD44, CD81, CD8B, CD8B2, CDH1, CDH13, CDH16, CDH19, CDH26, CDK10, CDK17, CDKN2A, CDKN3, CDON, CEACAM21, CEACAM8, CELF4, CENATAC, CENPA, CENPB, CENPI, CEP112, CEP41, CEP70, CEP97, CFAP119, CFAP221, CFAP298, CFAP47, CGAS, CGREF1, CHAF1A, CHCHD7, CHD3, CHD4, CHD7, CHD8, CHFR, CHL1, CHRNA1, CHRNA2, CHRNA5, CHRNB1, CHRNB3, CHST11, CHST14, CIBAR1, CIC, CITED1, CIZ1, CKB, CLASP1, CLASP2, CLBA1, CLCN7, CLEC20A, CLEC2L, CLINT1, CLK3, CLN8, CLNK, CLPP, CLVS1, CMC2, CMTM1, CMTM2, CNDP1, CNKSR1, CNKSR3, CNTROB, COA8, COG4, COL10A1, COL11A1, COL15A1, COL16A1, COL18A1, COL20A1, COL22A1, COL23A1, COL25A1, COL28A1, COL4A1, COL4A3, COL4A6, COLGALT2, COMMD3, COMP, COX16, COX5A, COX6C, COX7B, COX7B2, CPAMD8, CPM, CPNE1, CPO, CPSF4, CPT2, CR2, CREB3L2, CRELD1, CRHBP, CRHR1, CRTAP, CRTC3, CRYM, CSDC2, CSF1R, CSF3, CSH1, CSNK1G2, CSTA, CTHRC1, CTLA4, CTR9, CTSD, CTSF, CTSG, CTSL, CUL2, CUL4B, CUL9, CX3CL1, CYB561D1, CYB5R5, CYBA, CYP11A1, CYP26C1, CYP2C18, CYP2C19, CYP2C8, CYP2E1, CYP46A1, CYP4B1, CYP4F22, CYTH2, CYTL1, D2HGDH, DAAM1, DAAM2, DAB2IP, DAO, DBX2, DCAF12, DCAF17, DCBLD1, DCC, DCDC1, DCHS2, DCP2, DDB2, DDHD2, DDO, DDOST, DDR1, DDX1, DDX11, DDX17, DDX18, DDX31, DDX42, DDX59, DEFB134, DENND4C, DEPDC4, DGKZ, DHCR24, DHRSX, DHX29, DHX32, DHX36, DLG2, DLGAP4, DLST, DMAC2L, DMRTC2, DNAAF1, DNAAF3, DNAH9, DNAI1, DNAI3, DNAI4, DNAI7, DNAJB11, DNAJC7, DNAL1, DNASE2, DNTTIP1, DOCK2, DOCK6, DOCK9, DOK2, DOK3, DOP1B, DPEP2, DPY30, DPYD, DRC11, DRC4, DRD2, DRP2, DSG2, DTNA, DUSP26, DUSP28, DUT, DVL1, DXO, DYNC1I1, DYNC1LI2, DYNC2I1, DYTN, EBAG9, ECE1, ECHDC1, EDN3, EEF1D, EEF2KMT, EFCC1, EFEMP2, EGFR, EIF2A, EIF2AK3, EIF3E, EIF3I, EIF4A1, EIF4A2, EIF4E, ELAVL4, ELK1, ELMO2, ELP5, ELSPBP1, EML1, ENTPD6, ENTREP3, EOLA1, EPB41, EPB41L3, EPHA7, EPM2A, EPN1, ERBB4, ERBIN, ERCC1, ERCC6L2, ERP44, ERVK3-1, ESRRA, ESRRB, ETV4, ETV5, EVX1, EXD1, EXD3, EXOC7, F5, FA2H, FADS6, FAM124A, FAM131A, FAM133B, FAM156A, FAM156B, FAM193A, FAM229A, FAM241B, FAM43B, FAM86B1, FAM86B2, FANK1, FARSA, FASTKD4, FBL, FBLN7, FBXL12, FBXL15, FBXL19, FBXL22, FBXL5, FBXO15, FBXO17, FBXO22, FBXO44, FBXO9, FBXW11, FCAR, FCER1A, FCER1G, FCGRT, FCRL6, FDXACB1, FFAR4, FGF12, FGF14, FGF20, FGF9, FGFRL1, FHOD1, FKBP10, FKBP2, FKBP8, FLACC1, FLNA, FLOT1, FLVCR2, FMO2, FNDC5, FNIP1, FOLR2, FOXA3, FOXK2, FOXN2, FOXN3, FRMD1, FRMD5, FRMD6, FRMPD2, FRY, FSTL4, FTO, FTSJ3, FUT3, FUT5, FUT6, FUT8, FXYD5, FZD2, G3BP1, GABRG1, GABRG2, GABRG3, GAK, GAL3ST4, GALNT8, GARIN1B, GARIN5A, GARNL3, GARS1, GAS2L3, GASK1A, GATM, GBP2, GBP3, GCAT, GDAP2, GGA1, GGA3, GHRHR, GLB1L, GLCCI1, GLDC, GLI1, GLI3, GMNN, GNA12, GNPNAT1, GOLGA2, GOLGA6C, GOLGA6D, GOLGA6L10, GOLGA6L19, GOLGA6L2, GOLGA6L24, GOLGA6L25, GOLGA6L26, GOLGA6L4, GOLGA7, GOLGA8B, GOLGA8F, GOLGA8G, GOLGA8S, GOLM2, GON4L, GOSR1, GOSR2, GP6, GPATCH4, GPC3, GPC5, GPCPD1, GPHRB, GPI, GPM6B, GPR132, GPR137B, GPR15, GPR156, GPR157, GPR25, GPR50, GPR78, GPRC5C, GPS2, GPX8, GRHPR, GRIA2, GRIN2B, GRINA, GRM7, GRN, GRTP1, GSE1, GSN, GSTK1, GTF2E2, GTF2I, GTF2IRD2, GTF2IRD2B, GTPBP1, GXYLT2, GZMB, GZMH, H2AZ2, HAL, HAUS1, HAVCR1, HBP1, HCRTR1, HDAC2, HDAC8, HES6, HESX1, HEXD, HEY1, HFE, HIF3A, HIPK1, HIPK2, HIVEP1, HIVEP2, HJURP, HLA-B, HLA-DMA, HLA-DPA1, HLA-DQA1, HLA-F, HMCN2, HMGCR, HNRNPA2B1, HOXB13, HOXB3, HOXD8, HPS4, HRH2, HS1BP3, HSD17B12, HSPA4L, HSPA8, HSPB8, HSPG2, HTD2, HTR6, HUWE1, HYI, ICAM1, ICOSLG, IDH3A, IDS, IDUA, IFFO1, IFFO2, IFIT5, IFNGR1, IFNGR2, IFNL4, IGFBP6, IGFL4, IGFLR1, IGL, IGLL1, IGLL5, IHH, IL10RA, IL12A, IL12RB1, IL15RA, IL17D, IL34, IL4I1, ILF3, IMPA2, IMPG1, ING4, INPP4B, INPP5F, INSL3, INTS8, IP6K2, IPO4, IPO7, IQCB1, IQCC, IQCF5, IQGAP2, IQSEC2, IRAK1, ISLR2, ITFG1, ITGA1, ITGA2, ITGA3, ITGA7, ITGA8, ITGAE, ITGAL, ITGB5, IVNS1ABP, IWS1, IZUMO1, JDP2, JMJD7, JMJD8, KANSL2, KANTR, KAT7, KATNBL1, KBTBD8, KCNA7, KCNAB2, KCNC3, KCNJ10, KCNK2, KCNMA1, KCNQ2, KCNT2, KCTD10, KCTD7, KDM2B, KDM5C, KDM5D, KEAP1, KIAA0232, KIAA0586, KIAA0753, KIAA0930, KIAA1549L, KIF15, KIF26B, KIFC1, KIFC3, KIR2DL4, KIRREL3, KLB, KLF7, KLHDC3, KLHDC7A, KLK13, KMT2A, KMT2B, KMT2D, KRABD2, KRT5, KRT72, KSR1, KTN1, KYNU, L1CAM, L2HGDH, L3MBTL2, LACTBL1, LAD1, LAIR1, LAIR2, LAMA5, LAMB3, LAMTOR5, LARGE2, LARP1, LASP1, LAYN, LCAT, LCMT1, LCMT2, LCP2, LDLR, LGALS12, LGI3, LHPP, LHX1, LILRA2, LILRA3, LILRA6, LILRB1, LILRB2, LILRB3, LILRB4, LIN37, LIPE, LIPH, LMF1, LMNA, LMNTD2, LNPK, LOC124907502, LOC127903862, LOC128092248, LOC128092249, LOX, LOXHD1, LOXL3, LPCAT2, LPCAT4, LRP1, LRP1B, LRPAP1, LRRC32, LRRC38, LRRC49, LRRC8C, LRRC8E, LRWD1, LSM14B, LSM4, LTB4R2, LTBP2, LTBP4, LY6G6D, LY6H, LYNX1, LYPD6, LYRM9, LYST, M1AP, M6PR, MACF1, MACROD2, MACROH2A2, MAGIX, MAL, MAN2A2, MAP2K1, MAP2K4, MAP3K9, MAP4K3, MASP1, MAST1, MAZ, MBD1, MBD2, MBD3, MBD5, MBOAT7, MBP, MBTD1, MBTPS2, MCFD2, MCM3AP, MCTP1, ME1, MECR, MED13L, MED25, MED4, MEIKIN, MEIOC, MEPE, MERTK, METRN, METTL17, METTL25B, METTL26, METTL3, METTL6, MFGE8, MFSD11, MFSD12, MGAT4B, MIB2, MICOS10, MIDEAS, MIDN, MIMS1, MISP3, MKI67, MKNK1, MKNK2, MKRN1, MLF1, MLLT10, MLYCD, MMACHC, MMGT1, MMP11, MMP13, MMP14, MOK, MON1A, MORF4L1, MPHOSPH10, MPND, MPZ, MRFAP1L2, MRGPRX1, MROH9, MRPL13, MRPL19, MRPL23, MRPL27, MRPL3, MRPL9, MRPS22, MRPS28, MRPS7, MSANTD3-TMEFF1, MSH5, MSI2, MSL3, MSRB3, MSS51, MT1B, MT1E, MT1F, MT1G, MT1H, MT1HL1, MT1M, MT1X, MT2A, MT3, MT4, MTAP, MTARC1, MTERF1, MTFR2, MTG2, MTHFD1, MTHFD1L, MTHFD2, MTHFSD, MTR, MTURN, MUC1, MUTYH, MVB12A, MXD1, MXD3, MXD4, MYBBP1A, MYD88, MYL1, MYL10, MYL11, MYL2, MYL3, MYL4, MYLK, MYNN, MYO15B, MYO19, MYO1E, MYO3A, MYO5A, MYO5C, MYO9A, MYORG, MYPN, MZF1, N4BP2L2, NADK, NAMPT, NAP1L1, NAT14, NAV1, NBEAL2, NBR1, NCAM1, NCAPD2, NCOR2, NDRG1, NDRG2, NDST2, NDUFA11, NDUFC1, NDUFS2, NDUFS8, NECTIN2, NEDD9, NEK9, NEMP2, NEU3, NF1, NFE2, NFIA, NFIX, NGRN, NIP7, NIPAL4, NIPSNAP1, NKAP, NKG7, NKX2-5, NLGN3, NLK, NLRC5, NLRP1, NME6, NMRK2, NOB1, NOBOX, NOL6, NOP9, NOTCH3, NOVA1, NPC1, NPLOC4, NPNT, NPPB, NPR3, NPY2R, NR1I3, NR2E3, NRSN2, NSDHL, NT5C, NT5C1A, NT5E, NTAQ1, NTF4, NUDT13, NUDT22, NUDT4, NUDT8, NUP133, NUTM2D, NVL, NYAP2, OAZ3, OCEL1, OGFOD3, OLFML3, OLIG1, OPA1, OPRL1, OR11H1, OR11H12, OR11L1, OR13F1, OR13J1, OR1I1, OR1J1, OR1M1, OR1R1, OR3A2, OR3A3, OR4A16, OR4A47, OR4D5, OR4K14, OR52K1, OR6Q1, OR6S1, OR6T1, OR7A17, OR7A5, OR8G3, OR8J1, OR8J3, OSBPL10, OSBPL5, OSBPL7, OSMR, OSTM1, OXNAD1, P2RX6, P3H1, P3R3URF, P3R3URF-PIK3R3, P4HA3, PABPC1, PABPN1L, PACSIN3, PAEP, PAIP1, PALB2, PAM16, PAPOLG, PARP3, PARP8, PARVB, PARVG, PAX9, PAXIP1, PBX1, PBX3, PCBP3, PCCA, PCDH1, PCDH8, PCDHA10, PCDHB15, PCDHGC3, PCDHGC5, PCK2, PCNX2, PCNX4, PCSK4, PCSK5, PDCD2, PDE11A, PDE4DIP, PDGFRA, PDIA4, PDIA6, PDPR, PDS5A, PECAM1, PEG10, PER1, PEX10, PFAS, PFKFB1, PGAP6, PGLS, PGPEP1L, PHAF1, PHF11, PHF12, PHF7, PHGR1, PHLPP2, PHYKPL, PI4KA, PIAS2, PICALM, PIDD1, PIGS, PIGV, PIH1D1, PIK3C2B, PIK3CB, PIK3R5, PIP4P1, PJA1, PJVK, PKD1, PKD2L1, PKDREJ, PKN1, PLA2G10, PLAAT5, PLAC9, PLD3, PLEK2, PLEKHA7, PLEKHG1, PLEKHG2, PLEKHM2, PLEKHS1, PLOD1, PLPPR5, PLXNB2, PLXND1, PML, PNLIP, PODNL1, POGZ, POLA1, POLE2, POLG, POLGARF, POLI, POLL, POLM, POLR1B, POLR1D, POLR2B, POLR2I, POM121C, POP4, POU2AF3, POU2F2, POU6F1, PPARG, PPCDC, PPFIA1, PPFIBP2, PPIL6, PPIP5K1, PPP1R13B, PPP1R15A, PPP1R15B, PPP1R1B, PPP1R1C, PPP1R3E, PPP1R3F, PPP1R3G, PPP2R3C, PPP3CC, PPP3R1, PPP4R2, PPP6R3, PQBP1, PRAC2, PRDM1, PRDM7, PRDM9, PRDX4, PREB, PRELID3A, PRKAG2, PRKAG3, PRKAR1B, PRKCB, PRKCD, PRKDC, PRODH2, PROX2, PRPF40A, PRPS2, PRR30, PRR36, PRRC2C, PRSS1, PRSS2, PRSS48, PRSS54, PRXL2C, PSG11, PSG3, PSG4, PSG5, PSG6, PSG7, PSG9, PSMA4, PSME4, PSMG4, PSORS1C1, PSTPIP1, PTGER1, PTGES2, PTGES3, PTGR3, PTH, PTMA, PTPN5, PTPN9, PTPRE, PTPRF, PTPRJ, PTPRK, PTPRS, PTRH1, PTRH2, PTTG1IP, PUS10, PXMP2, PYM1, QPCTL, RAB12, RAB18, RAB1B, RAB24, RAB35, RAB7B, RAD54L, RALGAPA2, RAMP2, RANBP2, RANBP3, RAPGEF2, RAPGEFL1, RASL11A, RASSF10, RB1CC1, RBBP4, RBBP6, RBFOX2, RBM11, RBM39, RBMX2, RBPJ, RCC1, RCN1, REEP1, RELL1, RELT, RETREG1, REXO1, REXO5, RFC2, RFX2, RGL2, RGPD6, RGS14, RGS3, RHBDF1, RHOBTB2, RHOF, RHOT1, RIC8A, RINT1, RIOK3, RIPK1, RIPOR1, RNASE13, RNASE8, RNASET2, RNF122, RNF125, RNF13, RNF150, RNF167, RNF215, RNF217, RNF31, RNF44, RNPS1, RPA1, RPL10, RPL13, RPL22, RPL22L1, RPL23A, RPL31, RPRM, RPS14, RPS6KA1, RPUSD1, RPUSD3, RSF1, RSPH6A, RTTN, RUBCN, RXRB, RYR2, S1PR1, SALL2, SALL3, SAMD3, SAMD4B, SAMD5, SAMHD1, SAP18, SAP25, SAP30BP, SCGB3A2, SCLY, SCMH1, SCNN1G, SCRN3, SCT, SCTR, SDC4, SDIM1, SDSL, SEC14L1, SEC16A, SEC24D, SEL1L2, SELENOI, SELENOV, SEMA3G, SEMA4A, SEMA4C, SENP8, SEPTIN12, SEPTIN2, SEPTIN4, SERINC4, SERPINA11, SERPINA12, SERPINB8, SERPINH1, SET, SETD2, SETD5, SEZ6, SF3B2, SFPQ, SFTPA2, SFXN4, SGCD, SH2B2, SH3BP2, SH3YL1, SHC2, SHC3, SHD, SHF, SHKBP1, SHPRH, SIGIRR, SIGLEC5, SIGLECL1, SIL1, SIRT5, SKA3, SKAP1, SLC13A1, SLC16A11, SLC17A9, SLC19A1, SLC1A7, SLC22A17, SLC25A40, SLC25A44, SLC25A47, SLC27A3, SLC2A1, SLC2A10, SLC2A8, SLC30A9, SLC33A1, SLC34A2, SLC35B1, SLC35B4, SLC36A1, SLC37A3, SLC38A2, SLC38A4, SLC38A6, SLC38A7, SLC39A1, SLC39A11, SLC39A8, SLC43A1, SLC43A2, SLC45A4, SLC46A2, SLC47A1, SLC48A1, SLC4A3, SLC4A5, SLC51A, SLC5A9, SLC66A3, SLC6A9, SLC7A6OS, SLC9A7, SLC9C1, SLC9D1, SLCO2B1, SLFNL1, SLIRP, SLITRK3, SLMAP, SLX1A, SMAD5, SMAP1, SMARCA2, SMARCA4, SMARCD1, SMARCD2, SMARCD3, SMCHD1, SMIM1, SMIM10L1, SMIM12, SMIM47, SMN2, SMOC1, SMPD2, SMTNL2, SMYD3, SNRPA1, SNX10, SNX14, SNX25, SNX8, SOAT2, SOCS2, SOD2, SORCS3, SOX3, SPAG11A, SPAG11B, SPAG17, SPAG4, SPAG9, SPATA3, SPATA31G1, SPATA31H1, SPATA33, SPATS1, SPG7, SPHK1, SPINT1, SPPL2A, SPRY1, SPTAN1, SQOR, SRCIN1, SRD5A3, SRF, SRM, SRPK2, SRPX2, SRRT, SRSF1, SSBP3, SSBP4, SSR3, SSTR1, SSTR5, ST13, ST6GAL1, ST6GAL2, ST7L, ST8SIA1, ST8SIA6, STARD5, STIL, STK25, STK31, STN1, STPG4, STUB1, STUM, STX5, STX8, STXBP1, STXBP2, SUCO, SUSD2, SUZ12, SWAP70, SWI5, SYBU, SYNC, SYNE1, SYNE4, SYNPR, SYNRG, SYPL1, SYSRN, SYT5, TAC4, TAF1, TAF1L, TAFA5, TARM1, TAS2R1, TAS2R16, TASOR, TAT, TATDN3, TBC1D1, TBC1D24, TBC1D31, TBC1D9B, TBCEL-TECTA, TBCK, TBL1XR1, TBX1, TBXA2R, TCAF2, TCERG1, TCF12, TCF19, TCF3, TCF7, TCF7L2, TCL1A, TCOF1, TCP11, TCTN1, TEAD1, TEDC2, TELO2, TENM4, TENT2, TENT4A, TENT4B, TEP1, TES, TEX26, TEX51, TFPI2, TG, TGFA, THEMIS2, THOC1, THRB, THSD7B, TIGD5, TIMP1, TIMP3, TJP1, TK2, TLCD2, TLE1, TLE2, TLE3, TLE4, TM7SF2, TM7SF3, TMC1, TMCC1, TMEM123, TMEM127, TMEM129, TMEM131L, TMEM132E, TMEM145, TMEM147, TMEM161B, TMEM163, TMEM171, TMEM181, TMEM187, TMEM198, TMEM201, TMEM208, TMEM210, TMEM212, TMEM215, TMEM216, TMEM220, TMEM230, TMEM260, TMEM276, TMEM276-ZFTRAF1, TMEM40, TMEM41A, TMEM62, TMEM63B, TMEM91, TMPRSS4, TMPRSS9, TMTC4, TMX1, TNFSF8, TNK1, TNK2, TNNT1, TNRC18, TNXB, TOMT, TP53BP1, TPBGL, TPGS2, TPP2, TRABD2A, TRAFD1, TRAPPC11, TRDMT1, TREM2, TRIM11, TRIM15, TRIM2, TRIM29, TRIM40, TRIM46, TRIM6, TRIM68, TRPM2, TRPV6, TSEN54, TSHR, TSLIG3A, TSLP, TSPAN32, TSPAN4, TSPY10, TSPY2, TSPY3, TSPY4, TSPY8, TSPY9, TSTD1, TTC13, TTC29, TTC3, TTC31, TTC9C, TTLL13, TTLL8, TTLL9, TTYH3, TUBA4A, TUBD1, TULP3, TUT4, TVP23A, TXNDC15, TYW1, TYW1B, TZMP1, UBD, UBE2B, UBE2D1, UBE3A, UBR1, UBR4, UBXN2B, UBXN6, UFSP1, UGGT2, UNC13D, UNC5CL, UPK2, URI1, USB1, USP22, USP28, USP34, USP37, USP47, VAC14, VASH1, VAV3, VCX, VCX3A, VEZT, VGLL4, VPS35L, VPS9D1, VSTM1, VTI1B, VTN, VWA1, VWA7, VWF, WASHC1, WDFY4, WDR11, WDR17, WDR18, WDR19, WDR26, WDR73, WDR76, WDR82, WIF1, WNK1, WNK2, WNT3A, WWTR1, XNDC1N, XPO6, XPO7, YIPF2, YJU2, YLPM1, ZBED8L, ZBTB18, ZBTB22, ZBTB43, ZBTB49, ZCCHC17, ZDHHC12, ZDHHC14, ZDHHC20, ZDHHC21, ZDHHC23, ZDHHC7, ZFP82, ZFP90, ZFR, ZFTA, ZFYVE28, ZMYM3, ZMYND8, ZNF107, ZNF135, ZNF138, ZNF169, ZNF185, ZNF215, ZNF217, ZNF219, ZNF235, ZNF254, ZNF257, ZNF337, ZNF33A, ZNF410, ZNF415, ZNF429, ZNF440, ZNF485, ZNF506, ZNF568, ZNF573, ZNF579, ZNF615, ZNF626, ZNF66, ZNF681, ZNF692, ZNF696, ZNF706, ZNF709, ZNF717, ZNF721, ZNF723, ZNF724, ZNF737, ZNF74, ZNF750, ZNF763, ZNF8, ZNF80, ZNF85, ZNF892, ZNF90, ZNF92, ZNF93, ZNG1A, ZNG1B, ZNG1C, ZNG1E, ZNG1F, ZNHIT2, ZSCAN1, ZSCAN18, ZYX

Column: FEB2-600-324-s002.xlsx-Sheet1-Gene_Names
Genes (1910): AADACL4, AAMDC, AATF, ABCA2, ABCC6, ABHD11, ABI3BP, ABLIM2, ABR, ACACA, ACACB, ACAD10, ACOT8, ACOX2, ACRBP, ACSF3, ACSS2, ACVR2B, ADA, ADAMTS13, ADAMTS17, ADAMTS9, ADAR, ADCK2, ADCK5, ADCY10, ADGRB2, ADGRB3, ADGRD2, ADGRE3, ADGRG3, ADGRL4, ADIG, ADISSP, ADK, ADPGK, ADRA2C, AEBP2, AFDN, AFG3L2, AGFG1, AGO2, AGTRAP, AK6, AKAP1, AKAP7, AKT2, ALAS1, ALDH8A1, ALK, ALKAL2, ALMS1, ALOXE3, ALPI, ALPL, ALS2CL, AMMECR1L, AMN1, AMPD2, ANAPC10, ANGEL1, ANGPTL5, ANGPTL6, ANK3, ANKDD1B, ANKHD1-EIF4EBP3, ANKLE1, ANKMY1, ANKRD13B, ANKRD13D, ANKRD16, ANKRD40CL, ANKRD63, ANLN, ANO2, ANO5, ANXA11, ANXA2, ANXA6, ANXA7, AOAH, AOX1, AP1G1, AP1G2, AP1S3, APBA1, APBB1, APBB2, APCDD1, APEX1, APOH, APOO, APPL2, AQP8, ARAP3, AREG, AREL1, ARFGAP1, ARFGAP3, ARHGAP17, ARHGAP21, ARHGAP26, ARHGAP28, ARHGAP4, ARHGAP42, ARHGEF10, ARHGEF9, ARID5A, ARL10, ARL14EP, ARMC10, ARMC2, ARMH4, ARSA, ART1, ASCC3, ASH1L, ASPH, ASPSCR1, ASXL2, ATAD2B, ATF6, ATF7, ATF7IP2, ATG16L2, ATG5, ATL3, ATP10D, ATP13A1, ATP1B2, ATP4A, ATP5PO, ATP6AP2, ATPAF1, ATXN10, ATXN2, ATXN2L, ATXN7L1, AUP1, AURKC, AUTS2, AXDND1, B2M, B3GALT5, B3GNT6, B4GALNT3, B9D1, BACH1, BAIAP2, BARX1, BBS2, BCDIN3D, BCL2L2, BCL2L2-PABPN1, BCL3, BCL6, BCL6B, BCOR, BEGAIN, BFAR, BICDL1, BICDL2, BIRC5, BIRC7, BIVM-ERCC5, BLMH, BLOC1S6, BLTP1, BLTP2, BMAL1, BMPER, BNC2, BORCS8, BORCS8-MEF2B, BPIFB1, BPNT2, BPTF, BRD10, BRDT, BRME1, BRPF3, BST1, BTBD18, BTBD2, BZW2, C11orf98, C12orf43, C12orf56, C12orf76, C14orf132, C14orf93, C16orf82, C19orf44, C19orf84, C1D, C1QA, C1QB, C1QL2, C1RL, C1orf167, C1orf185, C1orf202, C2, C3orf49, C3orf80, C4orf46, C5orf24, C5orf52, C6orf120, C6orf136, C6orf141, C6orf52, C7orf78, C8orf34, C9orf43, CA1, CABP2, CACNA2D2, CACNA2D3, CACNB4, CADM3, CADPS, CALB2, CAMK2B, CARMIL2, CARS2, CASP14, CASP2, CAST, CATSPERB, CATSPERG, CBX4, CCDC14, CCDC194, CCDC43, CCDC61, CCDC7, CCDC85C, CCDC92, CCDC93, CCNI, CCNO, CCNQ, CD2, CD200R1, CD200R1L, CD22, CD226, CD40, CD44, CD81, CD83, CD96, CDC14A, CDC16, CDC37L1, CDC42EP1, CDCA5, CDH3, CDK10, CDKL5, CDKN1B, CDON, CDYL, CEACAM19, CEACAM5, CEACAM7, CELA3B, CELF2, CELF4, CELF5, CELSR1, CENPX, CEP112, CEP192, CEP76, CEP95, CERT1, CFAP119, CFAP221, CFAP44, CFAP68, CFDP1, CFL1, CGN, CHCHD1, CHCHD3, CHCHD6, CHD3, CHD4, CHD5, CHD7, CHD9, CHEK1, CHERP, CHFR, CHMP7, CHRND, CHST4, CHST6, CIAO3, CIMIP2C, CIST1, CKAP2, CKAP2L, CKB, CKMT1A, CKMT1B, CLASP2, CLDN23, CLEC18A, CLEC18B, CLEC18C, CLEC4C, CLK2, CLMB, CLPB, CLXN, CNFN, CNGA4, CNGB1, CNKSR3, CNOT12, CNOT2, CNOT3, CNPY1, CNTD1, CNTFR, CNTN4, COASY, COBL, COG1, COG4, COL23A1, COL28A1, COL4A1, COL4A5, COL8A2, COL9A2, COL9A3, COMMD10, COMMD6, COPG1, COPZ2, COQ2, COQ5, CORO1C, CORO7, COX17, COX7B2, CPEB1, CPM, CPNE5, CPNE6, CPNE7, CPXCR1, CRACD, CRACR2B, CRB1, CREBRF, CREBZF, CRELD2, CREM, CRH, CRHR2, CRIP3, CRTC1, CRYBG1, CRYZL1, CSF1, CSF1R, CSF3, CSNK1E, CSNK1G1, CSNK2A1, CSNK2A2, CSPP1, CST2, CST3, CST4, CST5, CSTPP1, CTAGE4, CTAGE8, CTAGE9, CTBP1, CTBS, CTC1, CTDP1, CTDSPL, CTNNB1, CTNND2, CTU2, CTXND1, CUL4B, CUX2, CXCL6, CYB561, CYGB, CYLC1, CYP1A1, CYP2B6, CYP2E1, CYP2U1, CYTH1, CYTL1, DAP3, DARS2, DAXX, DBF4B, DBNDD1, DBP, DBX1, DCAF13, DCAF15, DCC, DCST2, DCTN2, DDAH2, DDHD1, DDHD2, DDRGK1, DDX21, DDX46, DDX47, DDX54, DDX59, DDX60, DECR1, DEGS1, DENND1A, DENND2B, DENND4C, DERPC, DHRS11, DHRS7B, DHX16, DHX35, DICER1, DIO1, DIS3L2, DLG2, DLL3, DMAC2, DMAP1, DMGDH, DMRT2, DMWD, DNAAF3, DNAH10, DNAJB5, DNAJC1, DNAJC13, DNAJC25, DNAJC25-GNG10, DNAJC3, DNASE1, DNASE1L1, DOCK10, DOCK5, DONSON, DOT1L, DPP4, DPP6, DPY19L3, DPY19L4, DPYS, DRC3, DRC7, DSCAM, DST, DTNBP1, DTX1, DUSP18, DYM, DYNC1H1, DYNC2I1, DYNLRB1, DZIP1L, EBF4, EBLN1, ECSIT, EDARADD, EDNRB, EEF1AKMT4, EEF1AKMT4-ECE2, EEF1D, EFCAB5, EFHC2, EGLN2, EHD1, EHMT1, EIF2AK3, EIF2B5, EIF3F, EIF3H, EIF3L, EIF3M, EIF4E1B, EIF4E2, EIF4G1, EIF4G3, EIF4H, ELAPOR1, ELN, ELOVL7, ELP1, ELP2, EMC1, EMC3, EMID1, EMILIN2, EML2, EML3, EMX1, EMX2, ENOSF1, ENOX2, EPB41, EPC2, EPHA6, EPHB2, EPHB6, EPM2A, EPS15L1, EPS8L3, ERAL1, ERAP1, ERF, ERGIC2, ERGIC3, ERI1, ERICH2, ERP29, ERP44, ERVFC1, ERVK3-1, ESCO1, ESPN, ESPNL, ESRP1, ESS2, ETFDH, ETV6, EVA1A, EVA1C, EVC2, EVI5L, EXD2, EXD3, EXOC7, EXOSC1, EXTL3, EYA1, EYA3, EZH1, F10, F3, FAABTP, FAAP100, FABP9, FADS1, FAM107B, FAM120B, FAM167A, FAM169A, FAM185A, FAM186B, FAM217A, FAM219B, FAM237A, FAM246A, FAM246B, FAM246C, FAM47E, FAM81B, FANCD2, FANCE, FASTK, FBXL8, FBXO2, FBXW5, FBXW7, FBXW9, FCGRT, FCSK, FETUB, FEZ1, FGF14, FGF8, FGFR1, FGFR3, FHIP2A, FIMP1, FIRRM, FIZ1, FLYWCH1, FLYWCH2, FNTB, FOSL1, FOXB2, FOXD4L1, FOXD4L3, FOXD4L5, FOXD4L6, FOXK2, FOXL3, FOXM1, FOXN3, FOXP1, FOXP2, FOXP3, FRAS1, FRRS1L, FRS3, FSCN3, FTCD, FUOM, FXYD7, FZD10, FZD7, G2E3, G3BP2, GAB4, GABRD, GABRG2, GAD2, GALNT13, GAMT, GARIN1B, GARS1, GAS2L1, GASK1B, GATA1, GATB, GBE1, GBF1, GDAP1L1, GDF9, GDPD1, GDPGP1, GEMIN7, GFER, GFRA3, GFUS, GGA3, GGH, GHRL, GIMD1, GK5, GLO1, GLT1D1, GLUD1, GM2A, GMPPA, GNB1L, GNL3, GOLGA3, GOLGA6L26, GOSR2, GOT1L1, GPAA1, GPANK1, GPATCH2L, GPHN, GPHRB, GPR108, GPR135, GPR31, GPR37, GPR39, GPS1, GPSM1, GREB1, GRIA2, GRIN2A, GRINA, GRXCR2, GSG1, GSK3B, GTF2E1, GTF2IRD1, GTF3C3, GTPBP8, GUCD1, GUK1, HACL2, HAPSTR1, HARBI1, HAS1, HAUS5, HAUS6, HBG2, HBS1L, HCFC2, HDAC4, HDAC7, HDAC8, HDAC9, HDC, HDGFL3, HEATR5A, HEBP1, HEBP2, HECTD3, HEG1, HELLS, HEPH, HERC2, HES2, HGS, HIBADH, HIGD2A, HIP1, HIP1R, HJV, HLA-F, HLA-G, HMGN1, HMOX1, HNRNPA0, HNRNPA1, HOXA4, HRH1, HS1BP3, HS2ST1, HSD17B4, HSF1, HSF4, HSPA12A, HSPB6, HTR5A, HTRA1, HTRA2, HTRA4, HTT, HYI, IAH1, IBTK, IDE, IDH3A, IDNK, IFNA14, IFNA5, IFNA6, IFNAR2, IFNGR1, IGFBP3, IGFL2, IGSF11, IGSF23, IK, IKBKG, IL17RC, IL1RAP, IL20RA, IL20RB, IL2RB, IL2RG, IL32, ILDR1, ILF2, ILF3, IMPA1, IMPA2, IMPDH1, INHBE, INO80E, INPP4B, INSC, INTS11, INTS8, IPO5, IQCK, IRAG2, IRAK4, IREB2, IRF3, IRF7, IRGC, IRX4, IRX5, IST1, ITGA5, ITGA9, ITGB4, ITIH1, ITPKA, ITPRID2, ITSN1, ITSN2, IZUMO2, JAML, JMJD7-PLA2G4B, JUN, JUND, KANK4, KASH5, KATNB1, KBTBD4, KCNK10, KCNK2, KCNK7, KCNMA1, KCNN2, KCNT1, KCTD1, KCTD21, KCTD6, KDM1B, KDM2B, KDM5B, KHDRBS3, KHSRP, KIAA0513, KIAA0753, KIAA1191, KIAA1217, KIAA1586, KIAA1614, KIAA1755, KIF18B, KIF26A, KIF5C, KIR2DL4, KITLG, KLF13, KLF16, KLHDC8A, KLHL12, KLHL7, KLK10, KLK3, KLK6, KLK8, KLKB1, KLLN, KMT2B, KMT2C, KMT2D, KNCN, KNSTRN, KNTC1, KPNA1, KPNA5, KRI1, KRIT1, KXD1, L3MBTL1, L3MBTL2, L3MBTL4, LAMA4, LAMP1, LAMTOR4, LAMTOR5, LARGE2, LBHD2, LCAT, LCK, LDB2, LDHA, LGALS9, LGMN, LGR4, LGR6, LHCGR, LHX4, LHX6, LILRA2, LILRB4, LIMCH1, LIME1, LIMK2, LIMS2, LIN52, LIN7A, LIPT1, LIPT2, LITAF, LMBR1L, LMF1, LMLN, LMNA, LMO4, LMTK3, LNX1, LOC122455342, LOC122539214, LOC124905412, LOC127898562, LOC128031832, LOC128125822, LOC400499, LONP1, LONRF1, LOXL2, LPIN1, LPP, LRAT, LRCOL1, LRIG3, LRIT3, LRP8, LRRC36, LRRC37A3, LRRFIP1, LRRFIP2, LRTM2, LSM7, LTBP3, LTBP4, LTBR, LY6G5C, LY9, LYPD5, LZTR1, MAB21L4, MACF1, MAFG, MAGED4B, MALL, MALRD1, MAN2A2, MAP1S, MAP2K3, MAP2K4, MAP3K14, MAP4K5, MAP6D1, MAPK11, MAPK7, MAPKAP1, MAPT, MARCHF6, MARCHF8, MARVELD3, MAST2, MAST3, MAST4, MATK, MATN3, MATR3, MBD1, MBD3L2, MBD3L2B, MBD3L3, MBD3L4, MBD3L5, MBTPS1, MCCD1, MCEMP1, MCF2L, MCM4, MCOLN1, MCOLN3, MCPH1, MDH1, MED12, MED24, MED7, MEGF11, MELTF, MET, METRN, METTL1, MFAP1, MFF, MFGE8, MFN1, MGAT4B, MIA3, MICAL1, MICALL1, MIF4GD, MINK1, MIOX, MISP3, MIX23, MKRN3, MLEC, MLH3, MLIP, MLLT1, MLLT10, MLX, MMS19, MOB3A, MOS, MPDU1, MPHOSPH9, MPI, MPND, MPO, MPST, MRNIP, MRPL15, MRPL3, MRPL43, MRPL45, MRPL46, MRPL9, MRPS23, MRPS7, MS4A1, MS4A6E, MSANTD2, MSH4, MSH5, MSI2, MSLN, MST1, MSX2, MTFP1, MTHFD2L, MTHFS, MTMR1, MTSS1, MTUS1, MTX1, MTX3, MUC16, MUC17, MUC2, MUC6, MUCL3, MUS81, MUTYH, MVK, MXI1, MXRA7, MXRA8, MYBPC1, MYBPC3, MYDGF, MYEF2, MYG1, MYL6, MYL6B, MYMX, MYO7A, MYO9A, MYOM1, MYOM3, MYT1L, MZB1, NAA30, NAALADL1, NADK, NAP1L4, NAT2, NAV2, NAV3, NBAS, NBEA, NCAM1, NCAPH2, NCF4, NCKIPSD, NCLN, NDRG1, NDUFAF6, NDUFB4, NDUFS8, NDUFV1, NDUFV3, NEBL, NEDD4L, NEU4, NEURL4, NFASC, NFAT5, NFIA, NFIC, NFIX, NFKBIL1, NFKBIZ, NGB, NHERF4, NHLRC2, NLGN1, NLGN4X, NLGN4Y, NLRC5, NLRP7, NNT, NOL3, NOL4L, NOLC1, NOS2, NOSTRIN, NOTCH2, NOTO, NOVA2, NOXO1, NPAT, NPDC1, NPL, NPLOC4, NPR2, NPW, NR1H2, NR2C2, NRG1, NRK, NRXN2, NSRP1, NSUN4, NT5C3A, NTHL1, NTRK3, NUDCD2, NUDT6, NUFIP1, NUP214, NUP88, NUSAP1, OAZ3, OBSCN, OCEL1, ODAD3, ODAD4, ODF1, ODF2, OGFR, OLA1, OLFM1, OLFM2, OLFML2B, OPLAH, OPRK1, OR10AG1, OR1N2, OR4C3, OR51D1, OR52E2, OR52I1, OR56A1, OR56A4, OR5M1, OR5M10, OR6K2, OR9G4, ORC2, OSBPL2, OSCP1, OSGEP, OTOGL, OXGR1, P2RY8, P4HTM, PAAF1, PABPC1, PACRGL, PACS1, PAH, PAIP1, PAIP2, PALLD, PALM2AKAP2, PALS2, PANK2, PAPOLA, PAQR4, PARD3, PARD6A, PARK7, PARN, PARP14, PARP15, PAX2, PAX8, PCBP2, PCDH17, PCDH18, PCDHB5, PCDHGA9, PCGF2, PCOLCE2, PCSK6, PDCD1, PDCD2, PDCL, PDCL2, PDE11A, PDE1C, PDE3A, PDE4C, PDE4D, PDGFRB, PDIA2, PDLIM3, PDP1, PEG3, PELI2, PELP1, PEPD, PER1, PFDN1, PFKFB4, PGAP6, PGBD4, PGLS, PGM2, PGM3, PGPEP1, PHACTR1, PHACTR4, PHC2, PHF1, PHF21A, PHGDH, PHLDA2, PHLDB2, PI4K2B, PI4KB, PIAS2, PID1, PIEZO1, PIEZO2, PIGB, PIGQ, PIGU, PIH1D1, PIK3R2, PILRA, PILRB, PIP4K2B, PIP4K2C, PIP5KL1, PITPNA, PITPNB, PITRM1, PKD2L2, PKM, PKMYT1, PKP2, PKP4, PLA2G2E, PLA2G4C, PLB1, PLCB1, PLCB4, PLCD3, PLCZ1, PLD3, PLD4, PLEKHA7, PLEKHG2, PLEKHG4, PLEKHH3, PLEKHM2, PLIN4, PLSCR1, PMM2, PNKP, PNPLA6, PODNL1, POGZ, POLM, POLR1G, POLR2E, POLR2L, POMT1, POMT2, POR, POU2F2, PPAN, PPFIBP1, PPFIBP2, PPIA, PPIL4, PPIL6, PPM1D, PPM1M, PPP1CC, PPP1R13B, PPP1R2, PPP1R3E, PPP2R3A, PPP4R1, PPT1, PPWD1, PQBP1, PRDM14, PRKAR2A, PRKCA, PRKCSH, PRKRA, PRKRIP1, PRMT5, PRPF39, PRPF40B, PRR13, PRR14, PRR20B, PRR20C, PRR20D, PRR20E, PRR20G, PRR22, PRR5, PRRC2C, PRRT4, PRSS27, PRSS55, PSD3, PSG4, PSMC6, PSMD4, PSMD9, PSME2, PSME3, PSMG2, PTBP2, PTCH1, PTCHD4, PTF1A, PTGDR, PTGDS, PTGES3L, PTOV1, PTP4A2, PTPN20, PTPN21, PTPRN, PTTG1, PUM1, PXDN, PXMP2, PYCR2, PYGB, PYGL, PYGM, QARS1, QRFP, QRICH2, RAB12, RAB15, RAB20, RAB33B, RAB38, RAB40A, RAB43, RAB4A, RABEP1, RABGGTB, RACGAP1, RAD51AP1, RAD51AP2, RAI1, RALGPS1, RAP1GAP2, RAPGEF3, RAPGEF6, RAPGEFL1, RASSF7, RAX, RBFOX1, RBFOX2, RBFOX3, RBM25, RBM33, RDX, REEP5, RELA, RELB, RENBP, REPS1, RERE, RETREG1, RETSAT, RFC2, RGL3, RGS20, RGS22, RGSL1, RHOF, RIMS2, RIN1, RINL, RIPOR2, RMDN1, RNF10, RNF112, RNF144A, RNF168, RNF187, RNF213, RNF225, RNF228, RNF31, RNF40, RNF8, RNPC3, ROBO1, ROBO3, RPGR, RPGRIP1L, RPL36A, RPN1, RPP14, RPP21, RPS10, RPS10-NUDT3, RPS16, RPS2, RPS20, RPS29, RPS3A, RPS6KA1, RPS6KA3, RPS6KL1, RPUSD4, RRM2B, RRN3, RRP36, RSAD1, RSBN1L, RTCA, RTL9, RTN3, RTTN, RUBCNL, RUNX1, RUNX1T1, RUNX2, RUSC1, RXRA, RXRG, RYR3, S100A6, S1PR5, SAMD14, SAMD8, SARM1, SASH1, SCAF8, SCGB1A1, SCML2, SCN10A, SCN4A, SCN9A, SCRIB, SCRN2, SDC1, SDSL, SEC13, SEC24A, SEC24B, SEC31A, SEC61B, SECISBP2, SELENBP1, SELENOW, SEMA4A, SEMA4B, SEMA6B, SEPTIN9, SERINC3, SERPINB6, SET, SETD6, SETD7, SETMAR, SEZ6L2, SGCE, SGK3, SGO2, SGSH, SH2B1, SH2B3, SH2D3A, SH2D6, SH3YL1, SHANK2, SHF, SHISA5, SHMT1, SHQ1, SIAH2, SIGLEC10, SIN3A, SIPA1L2, SIRPB1, SIRPD, SIRT2, SLAIN1, SLC10A3, SLC12A8, SLC14A2, SLC15A3, SLC15A4, SLC17A5, SLC1A2, SLC1A3, SLC22A13, SLC22A14, SLC22A7, SLC25A26, SLC25A39, SLC26A3, SLC26A4, SLC26A9, SLC27A1, SLC2A6, SLC30A7, SLC35A1, SLC36A1, SLC36A2, SLC37A3, SLC38A3, SLC38A6, SLC47A1, SLC49A3, SLC4A3, SLC52A1, SLC52A2, SLC6A15, SMAGP, SMAP2, SMARCA2, SMARCA4, SMARCAL1, SMARCE1, SMG1, SMG6, SMIM31, SMIM42, SMPD4, SMURF2, SMYD4, SNAPC2, SNCAIP, SNED1, SNRPA, SNRPF, SNX16, SNX19, SNX33, SNX6, SNX8, SORT1, SOX10, SOX17, SP3, SPAG17, SPAG5, SPANXN1, SPANXN2, SPANXN3, SPANXN4, SPANXN5, SPARCL1, SPAST, SPATA24, SPATA3, SPATA31F3, SPATA33, SPCS2, SPDYE4, SPIN2A, SPIN2B, SPIN3, SPON2, SPRED2, SPRY4, SPTBN4, SPTLC2, SREBF1, SRFBP1, SRGAP1, SRGAP2, SRGAP2B, SRI, SRM, SRPK3, SRR, SRRM2, SRSF11, SRSF9, SSH2, SSTR4, ST13, ST3GAL3, ST3GAL5, ST6GALNAC2, STAG3, STAP2, STAU2, STIMATE, STIMATE-MUSTN1, STK11IP, STK39, STOX1, STRA8, STRADA, STS, STT3B, SUCLG2, SUGP2, SULT1B1, SUMF1, SUMF2, SYDE1, SYDE2, SYNE2, SYNGR4, SYT17, SYT4, SYT8, TACC2, TAF1C, TAFA2, TAFA4, TAP2, TARBP2, TARDBP, TAS2R8, TASOR2, TBC1D22A, TBC1D24, TBCA, TBCEL, TBK1, TBL1XR1, TBX2, TBX6, TBXT, TCAF1, TCEAL6, TCEAL7, TCF3, TCF4, TCF7L1, TCHP, TCP1, TCTN3, TEN1, TEX30, TFAP2A, TGIF1, TH, THEMIS, THNSL2, THOC3, THOP1, THUMPD1, TIFAB, TINF2, TIPIN, TLE2, TLE5, TM2D1, TM7SF3, TMBIM1, TMBIM4, TMC6, TMED7, TMED7-TICAM2, TMEM116, TMEM127, TMEM129, TMEM140, TMEM14B, TMEM154, TMEM161A, TMEM169, TMEM17, TMEM175, TMEM177, TMEM179, TMEM223, TMEM232, TMEM259, TMEM266, TMEM37, TMEM59, TMEM61, TMEM62, TMEM64, TMEM80, TMEM86A, TMEM8B, TMEM91, TMEM97, TMIGD2, TMOD3, TNC, TNFSF13, TNNI3, TNNT1, TNS1, TNXB, TOP2A, TOP3A, TOX4, TP53, TP53I13, TP53I3, TP53TG3, TPCN2, TPK1, TPRX1, TPRX2, TRA, TRAF3IP3, TRANK1, TRAPPC12, TRAPPC8, TRH, TRIM29, TRIM47, TRIM59, TRIM6, TRIM65, TRIO, TRMT2A, TRPM3, TRPM4, TRPM5, TSC2, TSC22D4, TSKU, TSLIG3B, TSPYL2, TSPYL6, TTC19, TTC24, TTC27, TTC36, TTLL3, TTLL7, TTLL9, TUBB8, TUBGCP3, TUT1, TUT4, TUT7, TWIST1, TXNRD1, TYRO3, TYRP1, UBA1, UBA2, UBE2A, UBE2B, UBE2H, UBE2N, UBE2Q1, UBE2W, UBFD1, UBLCP1, UBN1, UBXN11, UCHL5, ULK3, UMOD, UNC13C, UNC13D, UPK3B, UPP2, URGCP, URGCP-MRPS24, URI1, URM1, USF2, USH2A, USHBP1, USP13, USP19, USP3, USP32, USP43, USP45, USP54, USP7, UXS1, UXT, VAMP1, VCP, VGLL4, VKORC1L1, VPS16, VPS33B, VPS50, VPS51, VSIG10L, VWCE, WDR18, WDR27, WDR37, WDR83, WDR87, WDR90, WDR93, WEE1, WFS1, WHR1, WHRN, WNK4, WNT10A, WNT2, WSB2, WSCD1, WWP1, XBP1, XKR6, XNDC1N, XPO7, XRCC1, XRN1, XRN2, YDJC, YIF1B, YIPF2, YIPF5, YTHDC2, YTHDF3, ZAP70, ZBED5, ZBTB1, ZBTB18, ZBTB3, ZBTB40, ZBTB42, ZBTB44, ZBTB48, ZBTB9, ZC3H12A, ZC3H12D, ZC3HAV1, ZC3HC1, ZCCHC10, ZCCHC2, ZDHHC17, ZDHHC24, ZDHHC3, ZEB2, ZFAND2A, ZFAND2B, ZFAND5, ZFP41, ZFYVE26, ZG16B, ZHX3, ZIM2, ZMYM1, ZMYM6, ZMYND8, ZNF100, ZNF132, ZNF142, ZNF189, ZNF213, ZNF221, ZNF232, ZNF28, ZNF285, ZNF286A, ZNF33B, ZNF343, ZNF346, ZNF362, ZNF382, ZNF385A, ZNF385B, ZNF385C, ZNF385D, ZNF425, ZNF446, ZNF451, ZNF468, ZNF470, ZNF486, ZNF497, ZNF524, ZNF525, ZNF532, ZNF576, ZNF589, ZNF596, ZNF598, ZNF599, ZNF618, ZNF619, ZNF638, ZNF671, ZNF676, ZNF692, ZNF707, ZNF714, ZNF74, ZNF747, ZNF765, ZNF778, ZNF813, ZNF83, ZNF837, ZNF841, ZNF852, ZNF888, ZNF98, ZPR1, ZRSR2, ZSCAN29, ZSWIM7, ZXDA, ZXDB, ZXDC, ZYX
